Paper: PMC6491717
Source: Rummagene, which extracts columns of genes from supplementary tables. Genes are given as human symbols even where the study used another organism, and not in the table's order.

Column: mmc1.docx-0-Gene_Symbol
Caption: Supplementary material
Genes (279): ACTL6A ACVR2B ADAMTS9 AGRN AKT1 ARB2A ARRDC3 ASF1B ASPM ATF7IP BACH2 BCL11A BCL11B BCL9 BLMH BPHL BRMS1 CARHSP1 CBX8 CCNA2 CCNI CCNJ CDC20 CDH3 CEP170 CEP57 CHCHD3 CHML CHST11 CHSY1 CIB2 CILK1 CKAP2 CKLF CKS2 CNN2 COL25A1 COL3A1 CORO1C CPNE3 CRK CSRNP3 CTCF DAAM1 DACT1 DCAF12 DCK DEPDC1B DGKD DLG5 DLGAP5 DLX1 DNMT3A DNMT3B DPEP1 DPYSL5 DUSP12 DYRK2 E2F5 EEF1D EHD1 EIF4EBP2 EIF4G2 ELN EMID1 EML1 ENO3 EOMES EPB41 EPHA5 EPHA7 EPHB4 EPS8 EZR FANCC FCHSD2 FDFT1 FGD4 FHL3 FOXN3 FSCN1 GINS2 GMEB1 GPM6A GPR85 GRIN2D GTSE1 H2AC25 HAPLN3 HCN3 HCRTR2 HDAC2 HIF1A HMGCR HMGN1 HSF2 IDH1 IGF2BP1 IGF2BP3 IGFBP5 IGFBPL1 ING1 ITPA ITPRIP KCTD12 KCTD15 KIAA1549 KIF15 KIF21B KIF2C KLF12 KLHL23 KLHL9 LAMC1 LASP1 LCORL LHX2 LMNB1 LOXL3 LPAR2 LRRC40 LSM5 MACROH2A2 MAPRE1 MASP1 MAST2 MDFI MEF2C MFAP2 MGAT2 MMP2 MN1 MPG MSI1 MTA2 MTSS1 MYNN NBEAL1 NCOA6 NDUFA11 NEDD4L NGFR NID1 NMU NPM1 NRAS NUP62 NXPH4 ODC1 PACS1 PAK2 PANK1 PBRM1 PDCL PDE10A PDE4D PDGFC PHF2 PIK3R3 PITPNC1 PLSCR3 PMF1 POLD1 POLDIP3 POLR2F PPIH PPP1R14B PPP1R35 PPP2R3A PPP2R5E PPP3CC PPP4C PRDM8 PRKAR2B PRPF40A PRR5 PTGFRN PTPRS PTTG1IP PTX3 RAB10 RALY RASSF1 RAVER1 RBFOX2 RBP1 RCC1 RELN RFC4 RFX3 RLF RNF122 RNF182 RNF2 ROBO1 RPL11 RPL35 RPS10 RPS24 RPS25 RPS3 RPS6 RRP1B RSBN1 RUVBL1 SARNP SCN3A SCRT2 SCYL2 SDC1 SDK1 SEC11A SEC61A1 SEMA6C SENP1 SENP7 SEZ6 SFRP1 SH3PXD2B SKA2 SLC16A9 SLC1A5 SLC25A24 SLC35F2 SMAD4 SMARCD1 SMO SMPD3 SP3 SRD5A1 SS18L1 ST3GAL2 ST6GAL2 STC1 STK32B STK38 STMN1 STYX SUFU SUMO2 SUV39H2 SYNC SYT6 TACC3 TBC1D10A TCF3 TFAP2C TLE3 TMED9 TMEFF1 TMPO TNPO1 TNRC18 TPRKB TPX2 TRIM16 TRIM24 TRIM36 TRIOBP TTK UBA52 UCP2 UHRF1 USF1 USP42 VCAN WNT5B WNT7A XPR1 YPEL1 YTHDF2 YWHAE ZBTB10 ZBTB5 ZCCHC14 ZIK1 ZNF85 ZSWIM4 ZSWIM5

Column: mmc1.docx-1-Gene_Symbol
Caption: Supplementary material
Genes (524): ADGRG1 AGO1 ALYREF ARK2C B4GALT5 BBC3 BCCIP BCHE BCL11B BCL7C BCL9 BCLAF1 BFAR BIRC2 BOC BPTF BRD1 BRIP1 BTF3 BTG1 BZW1 BZW2 CADM1 CBLB CBX2 CBX3 CBX5 CCDC102A CCDC138 CCDC28B CCDC40 CCDC97 CCN1 CCNF CCSER1 CCT2 CCT3 CD248 CD93 CDC25A CDC42 CDCA5 CDCA8 CDH11 CDK1 CDKN1B CDKN2C CDON CELSR3 CENPF CENPK CHODL CHST10 CHST14 CKLF CKS2 CNOT1 CNOT2 CNOT6 CNOT6L CNOT8 CNR1 COIL COL11A1 COL2A1 COL3A1 COLGALT1 CPXM1 CRB1 CREB3L4 CREBBP CRY1 CSNK1G1 CTBP2 CTDSPL2 CTNNB1 CUL7 CUX1 CYBA CYFIP1 DAAM1 DACH1 DAG1 DCHS1 DDIT4 DDX21 DEK DEPDC1B DGKD DHTKD1 DHX40 DLGAP5 DNAJB5 DNALI1 DNMBP DPH5 DSG2 DTD1 DUSP18 DUSP4 DVL3 DYM E2F2 E2F7 EBPL ECT2 EDNRA EEF1G EEFSEC EHMT1 EHMT2 EIF3C EIF3D EIF3H EIF4B EIF4G2 ELF2 ELOVL2 ENTPD7 EPB41 EPHA7 EVC EXOSC8 EXT2 EZH2 FABP7 FBLIM1 FBXO46 FBXW8 FDFT1 FEM1C FGD3 FGD4 FKBP10 FOXG1 FOXM1 FOXN3 FOXN4 FREM2 FRMD3 FRMD4A FTSJ3 FYN G3BP1 GADD45A GAL3ST4 GART GCNT2 GDI2 GEMIN5 GFPT1 GLI2 GLI3 GMEB1 GNAI3 GNL2 GPC1 GPR139 GRIP1 GSTCD GTF2IRD1 GTSE1 H3-3A H3-3B HAPLN3 HDAC2 HDGF HDHD5 HEATR6 HEBP2 HECW1 HIF1A HMGA2 HMGB1 HNRNPA1 HNRNPR HNRNPU HSF2 ID4 IFT140 IGF2BP3 IGSF9 ING1 ING4 IPO4 IQGAP2 IQGAP3 IRF2BP2 IRS1 ITGA6 ITGB8 JAKMIP2 JAM2 KCNK10 KDM4A KIDINS220 KIF11 KIF14 KIF15 KIF18A KIF22 KIF23 KIFC1 KLF12 KLF6 KLHDC8A KLHL7 KNL1 KPNA2 KPNB1 LIMD1 LIN7C LIN9 LMAN2L LMNB1 LOXL1 LOXL2 LOXL3 LPAR2 LRP5 LRP8 LRRC1 LRRC17 LRRC61 LRRN1 LTBP1 LYAR LYN MACROH2A2 MAD2L2 MAN2B1 MAPK8 MASP1 MBTD1 MCM4 MCUB MED1 MED20 MELK METAP2 MFNG MLLT3 MMP14 MMP16 MMP25 MRC2 MSH2 MSI1 MSL1 MTSS1 MYCL MYO3A NAB1 NACA NBEAL1 NCAPD2 NCAPG NCOA6 NECTIN3 NEIL3 NEK2 NELL1 NES NFIA NFIB NHSL1 NLGN1 NMU NOP53 NPR3 NR2E1 NRF1 NSD1 NSG1 NUF2 NUP107 NUP205 NUP62 NUSAP1 NYNRIN OSBPL11 OSBPL5 PA2G4 PABPC1 PABPC3 PAICS PANK1 PANK3 PANX1 PARD3B PATZ1 PAWR PAX6 PBRM1 PBX1 PCBP2 PCIF1 PCNA PDE10A PDE7A PDGFC PDIA6 PDIK1L PELI1 PELI2 PFAS PGM2 PHF20 PHF21A PHIP PHTF2 PLEKHG2 PLK4 PNN POLE POLE2 POLR1E POLR1H POLR3D PPM1D PPP1CC PPP1R14C PPP1R18 PPP2R5E PPP4R1 PPP4R3A PPP4R3B PRC1 PRCC PRKAR2A PRMT5 PROM1 PRPF38A PRPF40A PRPSAP2 PRR14 PTGFRN PTK7 PTMA PTN PTPN12 PTPN9 PTPRZ1 PTTG1IP PXDN RAB10 RAB13 RAB8A RACGAP1 RACK1 RAD18 RAD51AP1 RARA RARS2 RBFOX2 RBM4B RCN1 REC8 RECQL RELN REST REV3L RFX1 RFX3 RFX4 RFX7 RHOBTB1 RIOK1 ROBO1 RPL17 RPL18A RPL19 RPL22L1 RPL27A RPL30 RPL32 RPL35A RPL5 RPL6 RPLP2 RPS29 RPS3 RPS3A RPS6 RPSA RRAS2 RRN3 RSPRY1 RUNX1T1 SAAL1 SAFB SALL3 SAXO6 SCAND3 SEC61B SEMA4C SEMA4G SEMA5B SENP1 SERBP1 SERINC2 SESTD1 SET SF1 SF3B3 SFT2D3 SGF29 SGO2 SH3PXD2B SHCBP1 SIN3A SIX5 SKIL SLC29A4 SLC2A10 SLC39A1 SLC43A2 SLC43A3 SLC6A11 SMARCA5 SMARCC1 SMC5 SMCHD1 SMO SMTNL2 SNAI2 SNX7 SOCS1 SOX11 SOX2 SOX4 SOX5 SOX6 SPAG5 SPAST SPECC1L SPINK8 SPRY1 SRBD1 SRC SRGAP2 SRR ST6GAL2 ST7 ST8SIA4 STAG1 STK38 STMN1 SUFU SVIL SYNC SYNCRIP TAF15 TARS1 TCF12 TDG TDRD3 TEAD1 TGIF2 TGS1 THRAP3 TIA1 TK1 TMEFF1 TMEM97 TMPO TMTC4 TNC TNRC18 TOP2A TOX3 TPBG TPT1 TRIB2 TRIM16 TRIM24 TRIM59 TRIM67 TRIO TRIP10 TTC28 TTC5 TTK TUBA1A TULP3 TXNIP TYMS UBE2J1 UBE2L6 UBTD2 UGDH UHRF1 UIMC1 UMPS USP1 USP37 USP42 USP6NL VASP VCAM1 VEPH1 WAPL WDR3 WIZ WSCD1 XPNPEP1 XRCC1 XRN2 YLPM1 YTHDF2 ZBTB14 ZBTB34 ZBTB46 ZBTB6 ZCCHC3 ZFP36L1 ZFP36L2 ZFP37 ZFPM2 ZKSCAN2 ZMIZ1 ZMYM2 ZNRF1 ZWILCH
